Paper: PMC7513295
Gene lists read by software from the paper's tables and supplementary files (Rummagene). Names were converted to human gene symbols, whatever the organism studied; row order is not kept.

Column: 12885_2020_Article_7393.nxml--Adaptive_immune_response_pathway
Caption: each pathway according nodes rank (Fig. 4c, d) and they are listed in Table **2**  The top 15 genes with the highest score of each pathway through the Cytoscape “cytoHubba” module analysisNameIRF9OAS1OAS2OAS3SP100HLA-DQB1HLA-DQA1HLA-DPB1HLA-DPA1STAT1IFIH1HLA-DMBHLA-DMATNFRSF1ACCL2
Genes (15): CD274, CD48, CD70, CD80, CD86, HLA-DPA1, HLA-DQA1, HLA-DQB1, ICAM1, PTPRC, SPN, SYK, TLR4, TNFRSF1B, TNFSF13B

Column: 12885_2020_Article_7393.nxml--Unnamed_3
Genes (15): CCL2, HLA-DMA, HLA-DMB, HLA-DPA1, HLA-DPB1, HLA-DQA1, HLA-DQB1, IFIH1, IRF9, OAS1, OAS2, OAS3, SP100, STAT1, TNFRSF1A
